Paper: PMC2903007
Source: Rummagene, which extracts columns of genes from supplementary tables. Genes are given as human symbols even where the study used another organism, and not in the table's order.

Column: v1.xml-TABLE_IV-Unnamed_0
Genes (11): C8A TNKS MED13L C8orf33 CLASP1 AGBL3 DLG1 UCHL3 MAP3K13 QRFPR TBC1D23
